Paper: PMC6839854
Source: Rummagene, which extracts columns of genes from supplementary tables. Genes are given as human symbols even where the study used another organism, and not in the table's order.

Column: pone.0225145.s003.xlsx-Sheet1-Supplementary_Table_1_Proteins_increased_in_USP14_C114A_samples_in_all_three_replicates_of_the_IP-mass_spec_experiments
Caption: the WT samples in all three replicates were included in Table 1, Table 2, **S1**  Quantification of polyubiquitinated proteins more abundant in the USP14 C114A than WT samples in all three replicates.(XLSX)  Click here for additional data file
Genes (22): TPP2, CTNNB1, UBA52, USP9X, IPO7, GNAS, PSMD4, EIF4A1, AGO2, THBS1, UBE3A, CCT3, PSMC1, PSMA4, PDIA6, FN1, MAN2C1, PLEC, LDOC1, PSMC3, PTOV1, SSR4

Column: pone.0225145.s005.xlsx-Sheet1-Supplementary_Table_3_Proteins_increased_in_UCHL5_C88A_samples_in_all_three_replicates_of_the_IP-mass_spec_experiments
Caption: samples in all three replicates were included in Table 1, Table 2, S1 and **S3**  Quantification of polyubiquitinated proteins more abundant in the UCHL5 C88A than WT samples in all three replicates.(XLSX)  Click here for additional data file
Genes (28): AEBP1, PLOD1, HYOU1, CCT3, FN1, NCKAP1, RPS3, NID1, ASNS, CALR, PSMA4, PSMC3, CUL3, VARS1, UCHL5, PSMD1, MAMDC2, UGGT1, THBS1, DNAJC10, ATXN10, CEP135, THOP1, NACA, COPB1, IPO5, PDIA6, IPO9
